Paper: PMC5362131
Source: Rummagene, which extracts columns of genes from supplementary tables. Genes are given as human symbols even where the study used another organism, and not in the table's order.

Column: mmc3.xlsx-Sheet1-APOA1
Caption: Supplementary material
Genes (49): ATP5F1A ATXN3 CALR CBR1 CRP CTSD CYP2A6 DPP3 DYNC1H1 EIF4G1 GANAB GAPDH GGCT GLS2 GSTZ1 H6PD HP HSP90AB1 HSP90B1 HSPA8 HUWE1 HYOU1 IDH2 IMMT ITPR2 ITSN1 LARS2 LGALS9 MAPT MAT1A MDH2 MYBBP1A NAPG NDUFA12 NDUFB6 NEFM PDIA3 PHB2 PPIB RPS9 SERPINA1 SLC12A5 SLC25A12 SLC8A1 TAT TP53BP1 UCHL1 VIM YWHAZ
